Gene lists read by software from the paper's tables and supplementary files (Rummagene). Names were converted to human gene symbols, whatever the organism studied; row order is not kept.

Genes (1607): FANCM, PGA3, UBTD1, LIG3, CD2, FAM174B, TRO, RNASET2, SMARCB1, PLAGL2, SPOCK3, ANXA11, C2CD4B, C1orf226, ARHGDIB, RELT, ACVR2B, NTRK1, SLC27A3, DENND5A, CPNE2, CERK, ZNF43, KLF5, RBMS1, ARSD, STK10, OLR1, HPGDS, SLC2A8, ZFYVE16, LRP3, TNNI2, FAM110B, ENPP1, CAND1, GADD45B, GEMIN5, TIMELESS, NUTM2G, DACH1, MYO10, SFXN4, SLC5A10, GORAB, ATP8B4, MAP2K1, CDCA5, MNDA, PLP2, PLXNA1, GALE, PRKDC, SMIM43, FBN2, PDE4B, DENND1C, TK1, FKBP1A, PCGF2, NLRC4, TFCP2L1, CYRIB, PYHIN1, KRT1, GATA2, APAF1, CIP2A, TEK, AQP8, NMT2, DLC1, DOCK11, CKAP5, TGFBR1, CNN2, GLIPR1, ODAD4, DDAH1, SNCAIP, CBFB, CPXM1, PEAK3, FBXO41, DGKH, PSTPIP1, PODXL2, SFPQ, CCL20, FPR1, LPL, DNAH8, NR5A2, ARHGEF19, ANKRD44, GATM, MELK, CDC25B, MKI67, CALB2, CTSC, AP1S2, CD177, SAAL1, PLCB1, CLSPN, ERG, FADS1, EFHD2, PTPRN2, CLEC4D, NRBF2, ESRRG, AKR1B1, CYB5R4, RAD54B, NAAA, CDK5R1, FAM151A, LIG1, SRM, HSPA4, TRDMT1, PLCG2, WDCP, TASL, PRIM1, HNRNPR, LIN7A, FKBP7, ARMCX1, CCNA2, ANP32A, DCPH1, CXCR2, PTPN7, SPNS3, DLK1, NPTX2, HAUS7, SLC39A11, COL5A1, LST1, PREX1, CAP1, KLHL32, PIK3C2B, POLR3K, FMNL1, USP3, DOCK10, NAA38, ARID3A, POTEE, ACTB, SGSH, RNASE3, TAF5, KCNAB2, SPRY2, TBC1D10C, TXNDC2, TCN2, SMCO4, C1orf162, LRTOMT, TNFAIP6, PRAM1, RNF34, LRRN1, WLS, GGCX, MYO7B, TRAF3IP3, CCDC136, EVI2B, SUV39H2, RRP1B, RRAS2, NRCAM, PRSS12, ATP1B3, ST8SIA1, DTYMK, ZNF681, B3GNT8, ATPSCKMT, SLC30A10, SLC26A11, PRSS8, TMPRSS4, MGST1, GIMAP1, GPR174, CPA3, PLEKHO2, ADGRG3, PDE3A, HCK, SLC16A1, SASS6, FOSL1, CILP2, IGF2, TBC1D4, APOC2, SERPINB2, TOE1, PFN1, STXBP5L, SLITRK4, CAMK2B, CLIC1, RPS6KA5, CENPO, ETS1, FAM107B, LY6E, TOP2A, SERPINB6, CSPG5, NXF3, FGR, GCA, S100A11, ADA, ANXA3, CORO1A, CD24, SLC31A2, AOAH, DZIP1, DYSF, VWCE, PRRG1, AMPD3, CMA1, SLC35B1, ZNF737, BEND3, NOSTRIN, ACP3, ARPC2, WNT3, HK3, TNFAIP8, SFRP2, ANP32E, CD302, TAGAP, KY, KIF2C, PLB1, CAV1, LRIG1, QTRT2, SEPHS1, PCYT1A, BTNL8, ALOX15B, ZNF438, ELOVL3, EIF2B3, LDHA, LRRC25, DISC1, BCL6, ECT2, SMYD2, PAWR, SLC47A1, STAP1, MAGI3, FXYD6, POGLUT3, IL16, MSH6, HDHD5, IMPDH1, SNX10, ARSG, SLC25A13, FCN1, PRR22, PLAU, SLC19A1, WDR77, NTNG2, TARM1, NUP58, POP1, GYG1, CACNA1D, IL18R1, TUBB6, NPY1R, TTK, PTGER4, TIFA, IL1R2, CTSS, XRCC5, DENND3, ZNF608, ABR, TEAD1, CEBPD, RTKN2, MCM4, ETV1, LGALS9B, WIPF1, MEGF9, UGCG, ZFHX3, NHS, TPX2, HSPA2, PXMP2, CYP27A1, SQOR, BST1, CTDSP1, TES, ACOT11, CDC42EP3, CENPI, DDIT4L, CSTA, SMCHD1, FOXD1, NMNAT2, FOXRED1, MCEMP1, NQO1, GLI2, ACVR1B, TOMM5, NOS3, FN1, CXCR4, SVIL, TERT, TMEM45A, PGM1, DEFA4, GCM2, LONRF3, PLK4, PCNX1, NDC1, CDC6, KIAA1549, ZNF366, PADI4, PRTG, WSCD1, CYYR1, RGS13, C2CD4A, AREG, IPO5, PACSIN3, CTTNBP2, OR8G5, RANGAP1, OR10V1, RAB20, PSRC1, ZFTA, GPI, MYOF, ANXA8L1, UBE2E2, MARCKS, EGLN1, MAPK6, IFI16, S100P, PIK3R1, FRMPD1, SLC25A19, STK26, OTULINL, SSRP1, TIPE2, NLRP1, SIGLEC9, AKNA, ZNF670, PLK1, PTAFR, RAD18, HPDL, ROR2, OIP5, ARHGAP30, PGAM1, CD52, TUBB, CRACR2A, FOLR3, HEY2, LFNG, TLR1, CHEK1, SPATS2L, ZBTB47, ZNF257, CENPA, CD83, C19orf38, FUT4, GATA5, TGM3, RAB8A, APBB2, GALNT7, ENO1, POLR2D, MPV17L, STXBP6, MEIS2, TLR8, SMPDL3A, PFAS, SLC16A3, ZNF385A, HSPA8, GDF2, CCNB2, HSP90B1, HNRNPM, LINGO1, CD300C, ST6GALNAC2, DYNLT5, TNFRSF10D, DOCK1, SCN3A, NKG7, ATAD2, CHD7, CEP55, FBLN2, BEGAIN, MYO1B, ARAP2, PELI1, GMNN, FAM43A, PGLYRP1, RHPN2, STAC3, KIFC1, OLFM4, PRG3, LYN, NUDT5, RASSF4, MPO, TSPYL5, ADARB2, RAPGEF5, WAS, CHI3L1, PRIM2, RGS2, OPRL1, NAIP, GABRE, ODF2, SYCP1, GLMN, SRGN, PLAAT5, NOP16, APOBEC3D, HS6ST1, ACTR2, TNNT2, ZNF560, MAP2K6, KCNE3, SEC61A2, PTTG1, GGT5, MMP8, ANKRD55, TARP, ADPGK, SLC12A2, EDARADD, CRISP3, NLRP3, ODC1, SLC11A1, APPL1, SYN3, CACNA2D3, BCL9, ARHGAP9, CILK1, SLC8A3, RASSF2, SLC2A9, CDKN1C, ITGAL, CDC45, MORC4, HIC2, KIF15, FNTB, AURKA, CRYM, ZWILCH, TMEM132C, KBTBD11, CD7, HBZ, ZFP92, PTPRE, RAB27A, TRIB1, ADRB2, ARHGAP25, CDCA8, DMXL2, RBP7, PGAM4, ADAM12, CEBPE, NAV3, PPFIA4, CITED4, FUT7, SPAG1, CBL, SLC4A7, TCN1, TRERF1, FCAR, SPAG4, TNFRSF10C, PADI2, SOX13, TIPIN, GCNT1, SLC25A32, GPR137B, CRISPLD2, NEK2, SMAD7, ZIC2, HBG1, H2AZ1, IL2RG, STMN3, GABBR1, IL6R, TTLL7, HP, NCAPD2, GINS4, CMTM4, HDC, RCSD1, MFAP4, EXO1, CRISPLD1, ESYT1, NAV1, MYCN, PLAUR, ADAMTS1, KIF7, TSHZ3, LRPAP1, CALCRL, RAI14, TLDC2, IL1RAP, SEMA6A, PRR11, BIRC5, VSTM1, ASF1B, TMEM273, NUSAP1, IGF2BP1, SAT2, EI24, CCDC126, ADAM8, LIN28B, ZNF804A, ERAL1, INCENP, CDA, ZNF492, CEBPA, LEF1, GNB4, SKA3, SVOPL, PTBP1, TRIP13, ITM2C, ZNF695, SAE1, CASP1, NCF2, CREB5, PTPN9, CLDN10, PODXL, PSD3, GAS1, SOX4, OBSL1, LGALS9, ELANE, GPX3, DSC2, RFX2, RAB37, GPR160, RAB31, FAM184A, EVI2A, GPC6, RECK, NEDD9, GLT1D1, SLC25A24, TFEC, C4orf46, CCL3L3, XYLT1, PTX3, CHML, RANBP1, NRM, GAS7, CD79B, CD93, ORM1, RELN, CYFIP2, SLC8B1, CDC25A, AADAT, BUB1B, FARP1, ZNF215, RASGRP1, PTPN13, OSBPL11, GNAI1, IL33R, EBNA1BP2, PIK3CD, HSH2D, SIRPD, PIGU, TROAP, SIPA1L1, NRXN3, LILRB1, PRDX4, NOTCH1, IQGAP1, PNCK, SESN3, MATK, CSTF2, KIF23, RRM2, LAX1, PPP5C, GOLGA7B, SERPINB1, FAIM2, PRPF19, HVCN1, SKIL, SIGLEC5, IL18RAP, SERPINB8, LYZ, MS4A3, CD101, SGIP1, FIRRM, AFF2, RYR1, VIPR1, GPX7, ZWINT, TCF7L2, TACSTD2, DEFA3, SYN2, GRAMD1B, ARHGAP19, ZNF835, GPR141, EXOSC3, ROBO2, TBC1D8, CYBA, BMAL2, SLC7A2, TRH, MCTP1, ZNF467, FGD4, OSCAR, HIP1, TACC3, HRH2, ZG16B, CMTM3, TSPAN7, SPDYE2, EEPD1, STS, LEO1, CEACAM6, CDC20, IGFBP2, RAN, DOP1B, DEFA1, INSYN2B, WDR18, NEFH, TBC1D2B, RMI1, CD247, SPINT1, VIT, ADAMTSL4, KCNS1, SPARC, KLF7, IRF5, RIOK1, POU2F2, ARMH4, JAM3, DIPK2A, MOCS1, KNSTRN, P2RY13, DAAM2, CYBB, RBMX, VIM, PIK3R5, KIF4B, TCOF1, PITPNM1, UTRN, TMSB4X, SPAG5, ADCY7, LCP1, RNF144B, CXCL1, LOX, NEIL3, RAC3, MYO1F, MTFR2, SCAMP5, CHN1, POLA2, SOD3, CCL3L1, CYP4F3, PTPN6, RNASE2, RAPGEF1, COLGALT1, GPSM3, CAV2, ALOX5AP, CCNB1, CACHD1, TOX, BZW1, FBXO5, RBBP9, TENT5A, TUBB8, ARHGAP27, ADGRE1, COL4A5, EMB, KCTD9, ABHD3, GBA1, CLEC11A, TRIO, SLC38A11, PLCB4, LAMC1, GALNT3, SFXN2, SERPINB10, TNFAIP2, HELLS, NCAPG2, NDRG2, RALGAPA2, EXOSC2, UBE2N, CDCA7L, DCAF13, LATS1, DEPDC1B, CYSLTR1, GINS2, SULT1B1, VDAC1, CRB2, LRRC1, HMMR, IGF2BP3, GJB6, RAB3C, PPIC, PAG1, TIMP3, CRYBB2, ITGAX, ELF4, TNPO1, SPTAN1, ARL11, CSF2RA, BCL2A1, NME1, NT5DC2, CSF3R, SUCNR1, CDKN3, TYROBP, CDCA2, VSIR, SASH3, FAR2, S100A12, NFAM1, RARA, PLVAP, MAD2L1, MGAM, PDIA4, NUCLEOLIN, ZNF296, TTLL4, CLEC3B, HMGB3, CENPM, PALLD, MTG1, FCGR3A, CMTM7, FCN2, FJX1, MAS1L, ZNF93, SLC5A9, MAGI1, DEFA1B, ACTG1, WDFY4, SPRED2, ZNF488, TAF15, VAV3, PRR13, PTGFRN, LIMD2, PKDCC, CD33, LYST, TMCC3, TMEM71, PDLIM7, TMEM92, SFRP1, GIMAP4, PTPRC, KRT23, PEG3, PRKCA, CTNNBL1, CHAF1B, SMIM14, SCARB1, KIF11, GMPPB, ERCC6L, NCF1, UNC119, RAD51, KHSRP, BRCA1, KDM1B, SLC35F2, SPINDOC, HPGD, PTPN21, LPO, DMC1, TIAM1, KIF18A, HEPH, CRISP2, CEACAM8, DHFR, CHIT1, KHDRBS3, TREM1, RUMY2, PRTN3, AQP10, CCDC141, LPGAT1, AURKB, PLCL1, NUP88, PIF1, UCK2, MFSD6L, INPP4B, ALDH1B1, PUM3, CXorf65, IPCEF1, SIRPB1, KLF2, GAPDH, STAR, ITGA8, GAL, KIF14, TTC9, COL17A1, LAT2, PDSS1, PLCB2, CCT7, OLIG1, CSE1L, KNL1, LILRB2, UPP1, DLGAP5, PTGER3, CCDC68, FRMD3, SCX, HCLS1, ICAM3, DNAH11, KIF21B, PLEKHG2, CXCR1, NOP56, EGR3, SLC49A4, SAMHD1, NUP107, EPS8L3, FREM1, ZNF90, ZNF682, ITGAM, ADAMTS14, CA4, KIAA0040, ZNF85, FAM162A, PLAC8, SAMSN1, SORL1, NCF4, CLTCL1, KLF4, DPYD, LILRA3, SH3RF1, EAF2, NTM, ERO1A, GIMAP6, TRA2B, PGA5, TLNRD1, TREML2, PHF19, FOXM1, CAVIN3, GPRC5B, NOD2, SH3BP1, LILRA6, CYTIP, IL17RA, FAM162B, MYO3B, LRRK2, ELOVL2, RNF168, PLEKHA7, ZSCAN23, KNOP1, WT1, HTRA3, CYP4F2, HASPIN, VNN1, MRTO4, SKP2, BASP1, PNPLA1, LILRB3, GPRC5C, SLC8A1, SBF2, VASH2, VNN2, LARGE1, TMEM154, TBC1D1, QDPR, ST6GALNAC3, TMEM97, KLHL23, IL12RB2, BRI3BP, CEACAM3, COTL1, DDX21, E2F7, ADAMTS7, FLT3, CFP, RGS19, IL9R, GEMIN4, ITGA9, SPC25, CKM, SHCBP1, INS-IGF2, RFLNB, PPARGC1A, APOD, MAP1B, DOCK2, RHOU, SLC75A1, ARHGAP26, MAP3K14, CDK1, LYAR, HK2, CRYAB, LILRA2, FAM111B, SELL, LPCAT2, TMEM170B, FNBP1, TEX15, DBF4B, PNKD, ALOX15, CD200R1, CGN, FNDC3B, FERMT2, SPDYE2B, CKAP4, CD68, PLOD1, INPP5J, LMCD1, WWC1, TNFSF14, HLX, ANKRD46, SMARCD3, MYBPC2, DLAT, ELAVL2, HJURP, BACE2, INHBB, NETO2, PLBD1, SIGLEC14, EVC, SLC7A7, WNK2, SMC2, HAL, CCDC86, LILRA5, ABTB2, PXDN, MEFV, MMP25, LDB2, CSGALNACT2, GFI1, TDP1, PCSK5, LAIR1, SLC28A3, ARHGAP24, EHD2, SLCO3A1, FANCB, NHSL2, RAB11FIP4, PRRT4, GALNT12, EPB41L2, GMIP, AZU1, EPHA1, RPN2, MAPK12, GALK1, RGS17, LPCAT1, CNN3, PRUNE2, CD48, HOMER1, PRKCD, VRK1, IGFBP7, ORM2, SPI1, CCR7, CCDC88B, KIF4A, SH3TC1, PGRMC1, RIN1, CA12, PNMT, NUP205, TRIM71, ZBTB34, GLB1L2, DNALI1, XIRP1, LOC728392, LGALS1, ADRA1D, SEMA4A, FUS, GPR65, ANKRD34B, USP28, NLRP12, GGH, KCNJ2, GSTP1, SH3KBP1, DEPDC1, LPAR2, KCNJ15, CLN6, TNIK, LCORL, UBTD2, ENTPD7, GIMAP8, JDP2, ZNF704, NICOL1, PM20D2, TMTC2, GTSE1, MME, GLIPR2, ANO7, PLD4, CHCHD4, PPIH, POLQ, ARPC5, GSTM5, CCNJL, CDCA3, SERPINA1, CENPK, ST3GAL6, RRM1, SIGLEC10, CORO2A, PARVG, MAP3K1, STIP1, SLCO4C1, HMGN1, NMB, IL2RB, PIMREG, KRT19, HIF3A, ADGRG5, TRPM2, ROBO1, CCNF, ZNF486, TUBA1B, TSPOAP1, CD300A, FH, IGSF10, TYMP, N4BP2, RGS14, PAICS, KPNB1, ICAM4, HPR, COL23A1, HNRNPDL, PGP, MARCKSL1, SLC25A10, ARHGAP11B, DAB2IP, SULF2, CENPE, HNRNPA2B1, SIRPA, SGK3, ANKRD13D, GPR35, SLC15A2, PMCH, MCM10, IRAG2, DBI, CDCA7, RFC3, TPST1, BPI, TIMP2, CELF2, CEACAM4, FGD6, CNIH4, RWDD2B, GINS1, BMF, IGFBP5, ASB14, BIK, UBE2C, RAD54L, SMAD6, NINJ1, DDIAS, CLEC12A, FABP5, ARHGAP32, TUBA1C, MAGEF1, PLEKHA6, BUB1, GPC4, NEMP2, KCNQ5, ADAMTS19, CAMP, ELAPOR2, AMOT, LMNB1, PI4KA, CAPNS2, RASGRP4, RASSF5, NSMAF, SYCP2L, CENPF, QPCT, AGPAT2, PYCARD, APOBEC3A, GRAMD2B, DUSP2, CFL1, NEK6, PDLIM2, DHRS9, AEBP1, STXBP5, MYLK3, MECOM, GPR132, FOSL2, GPBAR1, FCGR3B, ADD3, NCAPH, RTTN, FOXC1, CTSG, PAPSS2, FPR2, HMGN2, RUNX1T1, PPARG, PPL, TMEM45B, SH3GL3, PGBD5, TMEM108, ALDH7A1, PPM1G, DNMT1, HCST, GLA, PPAT, DUSP10, RASSF3, CERCAM, ADAM19, ABCA13, AMOTL1, SIRPB2, RHEX, EPX, FST, HSPE1, IKZF2, SUPT16H, DARS2, WDR62, TOMM40, ACTR3, EML4, M1AP, EXOG, FLI1, LEFTY1, DHX15, SGO1, EVA1B, BACH1, TEKTIP1, ARRB2, ARPP21, HMOX2, CCNJ, CLEC12B, GJB2, NEBL, LUM, GPSM2, PRG2, TBC1D2, MCM7, SLPI, RUNX2, IKBKE, NPTN, DBF4, CXCL16, TLR4, MAPKAPK3, TMSB15B, UTP20, BLM, BATF, ANXA5, LEFTY2, EEF1AKMT1, S100A9, TMC8, SULF1, HSPA5, DICER1, TNFRSF19, SERPINI1, CEP78, GPR85, VAV1, LRIG3, KIF20B, TMEM123, CES1, P2RY2, ADAMTS6, CCDC18, TIE1, MRGPRX2, SLC22A15, SGO2, MGAT5, PPP1R3C, SCN5A, SIPA1L2, ARG1, CMTM6, ANXA8, CHEK2, ALCAM, GFM1, ESCO2, AK2, HNRNPA3, PTMA, ARAP3, LINGO3, RAB3D, PROKR1, ARHGEF17, PTP4A3, GALNT18, AKAP13, BAIAP2, NDC80, PRKD3, TLR2, TUSC3, CRYBA4, PDE4DIP, ANXA6, PLXNA2, PLEKHG3, FLNB, GAA, OXER1, BRCA2, UMPS, CIT, ZNF641, PGK1, LSP1, IRAK3, CLEC4E, SLC2A5, ENC1, PTPRS, ITPRIPL1, RCC1, JAKMIP2, RBL1, BRIP1, S100A8, RETN, RAB32, CLDN11, PXYLP1, RFC5, SUSD3, GBE1, TNFSF10, NFIL3, ADAP1, LRRC49, HBG2, PIK3R6, SLC24A4, LTF, SLC5A6, TYMS, SPRY4, LGALS9C, GALNT14, GPR84, DIAPH2, SPTBN1, BMX, LOXHD1, GDAP1, FCER1G, LSM6, STARD13, PPP1R13B, PRELID3A, CCDC150, AIF1, ARHGEF5, STX3, TFAM, ST3GAL5, LILRA1, CKAP2L, ANXA1, UHRF1, LMO4, SPDL1, PYGO1, FRY, RAB29, TLE4, HMGA2, TET1, RBM19, NUDT15, FCGR1A, HNRNPD, MYO1G, IRF8, SETBP1, ZNF326, ANKS6, CSF2RB, ANLN, CD300LF, SLC36A4, LMNB2, ITM2A, PIK3CG, PRDM11, KLHL8, BAHCC1, CEACAM21, CLEC5A, DNA2, MAML2, KSR1, PLAT, ALAS1, TP53I11, CAPG, WNT5B, ADA2, NUP155, ASPM, HMGA1, ST14, C3AR1, ABCG2, ITGB2, NCAPG, IL40, TMPO, AGTPBP1, AQP9, HSPB2, PRDM5, DTL, UNC13C, PHKA1, LNPK, CMTM2, TCIRG1, PGM3, PTPRU, ACOT7, CEACAM1, CD300LB, EGLN3, RBM20, PTPRCAP, CNKSR2, LDLRAD3, NOCT, MXRA8, CTSE, SLA, RNF17, TSPAN2, RNASE4, EZH2, CARD9, BHLHE40, PLK2, GAPT, NASP, TMEM121B, TDRD9, IGF2R, MICAL1, CD109, KIF18B, CIB2, HESX1, KIF20A, IER5L, MAGOHB, RUMY1, GNPNAT1, KPNA2, N4BP3, LMTK1, SYK, TFEB, DEF6, LRP4, PGA4
Column: NIHMS866513-supplement-supp_table2.xlsx-Downregulated_F5vsA5-Gene_Symbol

Genes (1047): TRAPPC6B, TRPM3, BIRC5, MRM1, KIF23, CALN1, TERF1, SLC9C2, ADARB1, APRT, ODAD2, DCUN1D1, DDI2, KEL, CFAP45, MAPRE2, CLK3, CA1, SORD, MAP2K6, WDR45, THG1L, NLE1, GTF3C3, NADK, UBE2T, C19orf47, EMILIN1, FAM184B, MTERF3, GNPDA1, TACC2, WDHD1, MAP3K6, ICAM2, HRCT1, NEDD9, FBXO7, PEX2, CIAO1, COBLL1, ECI2, KIF27, ZNF830, ITIH4, CLP1, RAB11A, DCDC2, FANCG, OGFOD1, PRKAR2B, EAPP, PTK2, PDLIM5, DUSP8, FAM193A, RNF24, GNL3, TMEM132B, H6PD, HBG1, THNSL1, EXOSC2, BLVRA, MPP2, CA2, KAT6A, BLVRB, MELTF, QSER1, CSGALNACT2, B3GAT3, ACSS1, ERMAP, NDE1, FASTKD2, BRIP1, BMP2K, MRPL34, ABCC10, SCARB1, NOLC1, PITHD1, SHANK3, SPC25, MMP28, HBA1, CLEC4G, CCNH, PNPO, GSTM4, RBM23, PUM3, TMEM127, MYH10, RPF1, APOBEC3C, UBA52, SUOX, OGFOD2, MIMS2, POLR1G, C12orf43, HSPBP1, RPIA, MNDA, COL20A1, VWDE, UQCRH, SPTA1, HCN4, PIR, ANAPC7, ADGRG1, CHST13, ADGRG6, GSTM3, RUFY4, MRPS12, LSM7, CCDC150, MUC1, DHFR, PTPRN, CTNNA2, MED4, KCNC1, RCC1L, VANGL1, RC3H2, APOE, DBT, PNO1, CKS2, ARG1, CASK, PDZRN4, LTV1, TOP2A, ZNF770, ADGRF1, ABRAXAS1, MFN1, OLFM4, DNAAF2, AHNAK2, TNFRSF25, PYCR3, ABCB6, EPB41, MAPKBP1, DIAPH3, MEGF6, JAK2, OTUD7A, RPL37, WDR4, KLHL40, TRIM3, TINF2, MIB1, ARHGEF18, DCAF11, UQCR10, UCKL1, MGST1, SYCE1, ABCC4, SLC38A5, AMPH, YEATS4, HEBP1, ZNF407, SUMF1, KIF2C, AEBP2, LXN, DUT, TGFB1, ALAS2, ASCC1, RHCE, QTRT2, MKRN2, GARNL3, UTP25, TMT1A, FN3K, DHX40, NDUFC1, LTF, C1orf167, HBB, HMGN5, TOP1, AKT1, GTPBP4, FANCD2, SPATA31E1, PARVB, ALPP, RFESD, PRICKLE3, BFAR, CCDC59, VPS13A, TFDP1, SNAPC4, CENPB, MAPDA, PPP2CA, RBP4, POLR1F, SMIM15, C1orf198, H3C15, IRF2BP1, GIMAP6, ZNF841, CLVS1, NDUFA2, RIC1, DUSP26, WDR20, ITGA6, NOS3, SYT3, KRT73, NAPRT, UBE2S, USH2A, METAP2, CEMIP2, NDUFB7, DHRS7B, SERINC3, HBM, AMMECR1, MPP1, ITPR3, ELANE, MAP3K15, DSC2, SLC43A3, ALOX5, CFAP61, COPS7A, BTRC, RPL27A, LIMCH1, HBQ1, ZFP28, SLC39A6, SLC40A1, ZNF215, RPS5, GABRA4, SCN7A, RP9, NAF1, GEMIN5, HSPB1, KRT2, HMGA1, TRIM24, CDCA8, PODN, TXNL1, ADGRL3, ZFHX2, DENND4A, SH3GLB2, USP3, ACTN1, FRRS1, CETN2, MICOS10, FBXL18, NEXMIF, PLEKHG1, YDJC, TIMM23, ARMC1, STARD3, CDC20, KEAP1, DHRS11, FCHO2, LMO2, SOS2, CTTN, BPI, HEMGN, FREM1, RRP1, VWA5B1, LRRC4, NOL11, NOA1, KLHDC10, EIF2AK1, OAT, GYPC, BCL2L2, HMGB2, BIRC2, CDKL2, PIAS2, FAM234B, TTF1, GPR37, SHISA8, DDX28, PAK1IP1, HMBS, CLASRP, EFCAB14, TMEM14C, RGCC, ZBED8, COL3A1, LENG1, ORC3, PPL, DCAF8, FHL2, HEXD, PGRMC2, C1GALT1C1, ADD1, TRPM2, RASA3, ZNF26, SRI, C9orf72, E2F4, SCO2, PRKRIP1, CAPN6, KCNQ5, PEF1, H1-3, ZCCHC2, TPCN1, CFAP57, UGCG, RIT2, AHDC1, CTSL, MCM9, CNOT12, ZFPM1, CHAC2, PRMT3, GINS4, TP53I3, UBAC1, PLVAP, EXTL3, DLEU7, PLB1, PARP10, EPOR, MRTO4, CCDC71, UROD, DSE, PKD1L3, UROS, WDR27, CLCN3, UBE2C, ANXA3, MUC16, BRWD1, SPG7, CROCC, TGM2, FNDC3A, NT5C3A, TSC22D1, MIIP, MGAT3, BCAT1, HECA, PPFIA3, CNGA2, TUBA3C, ASF1A, RB1, CCDC174, CAST, DNAJC6, RTL1, ANK1, DEFA3, HBG2, EVI5L, SESTD1, ZMYND8, RNF139, CMSS1, LHFPL2, TUBGCP4, CGNL1, H2AC4, LBH, VIRMA, SLC2A11, S100A6, VPS13D, PRSS1, CENPM, TSR3, MYL12B, H2AC20, FCF1, OAS3, HBD, ZNRD2, HBZ, HACL1, ACCSL, S100P, RLIG1, CBFA2T3, CDH26, MTURN, CNNM3, PLK1, REEP4, METTL13, ORC2, TOM1, PDCL, PSMB3, AKAP11, NARF, LSM12, DTNA, ALMS1, ORC5, RPP25L, FHDC1, USF3, NRXN3, SCLT1, RRP15, PRC1, TTI1, GATA1, RNF19A, METTL2A, MFAP3L, GPATCH4, PHKG1, BCCIP, HES7, WDR3, VRK3, CRIPT, OSBPL6, PPAN, JMJD4, TRIT1, BUD23, GAR1, GALM, MGAT4B, ZFHX4, STOM, RAD18, H2AX, SLC2A1, FRYL, MYO1D, DSTN, TRMT1, MGAM, ZNF276, CDH1, RPL26, CYB5A, C6orf132, CCDC88C, FPGS, PPOX, PNPLA4, NAA38, ALAD, MCF2L, SFXN2, RIOK2, ERCC3, ZNF652, SPTB, ATP9B, TJP2, DAAM1, CBS, NME1, COPS7B, HSPA4L, GBP2, ALOX12, USP32, SLF1, GPRIN1, ART4, HPDL, GRIA2, MLF2, TXNIP, DNAAF11, ARHGEF16, CIMAP2, NID1, TUBA4A, ASNS, CNRIP1, UBQLN3, ARL13B, CTNND1, PDK3, BRIX1, AGPAT5, RECQL5, GRIP2, OCA2, KLHDC4, TMEM94, MFF, ABLIM1, ALKBH1, CDC6, NAT10, TARS2, TRIM58, PAICS, DNAH7, ANAPC16, SPRYD4, ZNF318, EDN2, NPC2, ECE1, RSL1D1, SLC29A1, ZNF385C, CAP2, CEACAM8, PHF6, SVOP, ARFGEF2, GNB2, ZNF391, GFI1B, AKR1E2, METTL14, HVCN1, IL18, TMC6, ZFAND1, CARD6, POMP, IQSEC1, CCHCR1, SCRT1, CPOX, AHSP, AK1, RAB3D, MAOA, HLTF, NOP14, SETD1B, CCDC12, EPB42, SPATA31F1, PPP1R9A, SLC67A1, PRR12, SLC25A13, JPH2, XPNPEP3, BYSL, RCCD1, SPAG5, RYR2, ZNF281, ZNF319, H2AJ, TRMT44, CDK4, FECH, GABRD, YPEL5, CDCA3, NEU4, TF, TRIP6, PRAMEF22, USP15, SEZ6L2, SELENBP1, KPNA2, ATP10B, DCTN5, FXN, CD320, LIN54, MLC1, APLP2, RAB38, SEC61G, CYP4A22, SLC6A20, LUZP4, DPH6, PISD, LPIN2, APOC1, ESRP1, KRT18, ANKRD60, GSTM2, NFE2, PCSK9, PIP5K1B, SSU72, CDK5RAP1, SH2B1, HMG20A, ASAP3, BHLHA9, SHROOM4, RPL22L1, OXER1, SEC14L2, CBX4, STEAP3, HEMK2, PXMP2, CAPN8, PDE4DIP, MINPP1, SLC39A7, ZHX3, BCL2L1, SMG6, ERVFRD-1, DPM3, ING4, TIMM8B, TCF4, PLIN4, MYO10, PPFIBP2, TET1, PDAP1, PUS7L, KNOP1, CALCOCO1, H1-2, PYROXD2, PDCD4, ADSS1, IMP4, CIBAR1, USP28, L1CAM, AKAP1, DIS3L, HMGCS1, APOL4, ANKRD63, USP34, SEC16B, KCNAB1, CXCL1, SKP2, FADS6, CHI3L1, EFHC2, RNF123, ATP5MC2, AUTS2, CYBRD1, CDC42EP4, GCDH, QRICH1, CKB, PROX2, NFKBIE, CWH43, GYPA, MRPL48, TOMM40L, GSTT1, PFKFB2, NSMCE3, MRPS17, OPLAH, AXDND1, LAMTOR3, RBM19, PLCXD1, C18orf63, CTNNB1, COL27A1, FZD4, WWP1, MIS18A, PARP9, B4GALNT4, TAF5, PRDM15, NOL7, REXO2, NUSAP1, SLC25A21, DNAH10, AFG2B, HBE1, KBTBD7, NTHL1, SNX13, BCKDHB, NFATC2, CACHD1, RASA1, RHAG, FAM43B, DMTN, ALDH3B1, PRPS1, CMBL, RPL7L1, ARHGAP22, NOL8, GTPBP2, RPS27, ATPAF2, SIRT1, TNC, ABCB10, CDCA2, PRKCH, BUB1B, WDR75, TFRC, CHDH, PYCR1, UBR2, STARD7, ALB, CELF1, RIOX2, MRPL53, DHPS, H2BC12L, ABHD11, JRK, YME1L1, NANP, CCDC86, TSC22D3, LGR5, RPL32, STRBP, CNTN3, LRRC70, ENDOG, IMMP2L, SEMA7A, ARLN, URB1, ISYNA1, DDX21, P3H3, ANKRD35, ENG, TMA16, KATNB1, GSTO1, RRM2B, ANKZF1, BSDC1, TRAF3IP2, HMX1, S100A12, PROS1, PTAFR, SLC44A2, ARMC5, NDFIP1, MROH2A, MECR, DNAJC11, FCRL6, STK36, FOLH1, RACGAP1, ANKRD28, TMEM168, POLR2H, AAMP, IFRD2, PDK1, RNH1, ZFYVE21, LANCL2, SMDT1, GALNT10, UTP14A, WDR74, UBE2J2, SIAH2, TANGO2, NALF1, EME1, PER1, SC5D, CUEDC2, PNMT, NUF2, CTNNAL1, PEG10, ZC3H8, UQCRC2, TMBIM1, PPP1R3A, KLF1, GCLM, SAMD9L, VRTN, NOP58, KANK1, PDZD11, UTP15, CCNB2, FBXO38, NF2, COX18, BIRC7, USP22, RPL34, S100A8, RHOBTB2, CLCN7, JARID2, MICALL2, BOP1, ABCE1, H3-4, TNFRSF19, NTRK3, TANGO6, MYL4, NR2C2AP, TSLIG1, PCNX1, DHODH, EDN3, TMEM97, SKA3, C2orf42, TAL1, UNC45B, GRIN3B, H2BC26, UCK2, MCPH1, TRMT61A, ATOH1, BNIP3L, MAP1LC3B2, ADD2, PARP16, MTMR11, RPLP0, PITPNC1, HBS1L, TSR1, COA1, RSL24D1, TFR2, DCAF5, GGNBP2, HUS1, H3C1, MAVS, YTHDC2, EXOSC9, VWA5B2, H1-5, NRK, GDPD1, FGR, SLC25A37, GDF15, DIMT1, POLR3D, PPARA, PATJ, REEP6, PFKFB4, FUNDC2, MLYCD, BTNL9, PIM3, RASGEF1B, EPPK1, FARP1, SURF6, HDHD3, GCLC, KCNB1, CTNNA1, TPM1, TPST2, PGAM2, TIMP3, SLC4A1, COX16, SLC26A1, SACS, CTH, C2CD3, PDF, NEIL2, NMNAT3, FRAS1, CCDC39, NCKAP1, RPS4Y1, RARS2, DCD, NCOA6, UGGT2, WDR97, CD70, MTMR2, RRS1, BAG2, RPP38, TIMM9, ICA1, WDR87, RPF2, RPAP1, MPDZ, TK1, HARS2, PKLR, DNHD1, ARHGAP29, RNF121, UBAP2, SLC44A3, CPNE1, PM20D2, DCTN2, MORF4L2, VCAN, PPME1, SH3PXD2A, KHK, PTH2R, GRIN2D, MYH3, CROT, MAFG, FKBP5, MGRN1, ATXN3, EBNA1BP2, NFATC2IP, ARHGEF33, PRDX2, LYST, NUDT4, EIF3K, CCDC137, S100A9, PES1, YTHDC1, TANC1, CCDC40, DNAJA4, MGST3, P4HTM, CCNB1, TBC1D1, SMARCAL1, COLEC12, CDYL, PBK, RNASE3, CCNA2, NUB1, WNK3, GRWD1, TG, ADGRA1, FCN1, TMEM161A, CHADL, BAG3, IFT122, GMNN, WDR12, SLC7A1, HDDC2, ACOT1, KLHL13, KRT10, CENPU, GALT, DAG1, MYO1C, PTPN2, NIT1, PEX19, ATR, BST1, EEF1E1, XPC, DUSP11, M1AP, RCL1, CEACAM6, H1-4, TAS1R1, H2BC5, AZU1, KRT23, PICALM, PPP2R1B, CKAP2, ACY1, TIMM13, MTFP1, ARHGAP19, LOXL3, H3-3A, FAM120C
Column: NIHMS866513-supplement-supp_table3.xls-Upregulated_F0vsF5-Symbol

Genes (773): ALOX5AP, CCDC61, CLC, GHDC, ALCAM, DMTN, TNFSF13, DIAPH3, KNL1, TBPL1, PRG2, ZNF789, TEX2, MFF, ALOX12, TPRKB, TFR2, CRIPT, SLC39A3, JAGN1, GSTM4, IQGAP3, RINL, TMBIM1, RPUSD3, YTHDC2, CACNA1G, ZFP36L2, ACSM3, PLEKHG1, ENTPD7, ABTB1, TSPO, HSPA4L, GP1BB, MYH15, NRGN, VWF, AADAT, NCKAP1, REV3L, ALOX5, POLR2H, ST3GAL4, INTS7, SIL1, PRSS57, C14orf93, PLA2G4B, AMBRA1, TJP2, MOB2, PGR, CCDC146, RHBDF1, TTC21B, IVNS1ABP, ITM2C, DCP1A, ECE1, EPM2AIP1, RASL12, MCRIP2, KHDRBS2, MALSU1, PROSER2, FANCD2, ZSWIM7, GGH, TMEM87B, LAT, HPS4, ARHGAP5, KMT2C, INPP5D, LRRFIP2, AUNIP, IGHMBP2, UBE2C, CD37, MAD2L1, IRAK1, LMAN1, CD84, YES1, PLD2, SHPRH, SLC26A2, AKAP11, MKI67, ASNS, PIP5K1B, SPATA31F1, MTSS1, AGGF1, LIMD2, HBQ1, TTC27, ABCC4, PPFIA2, PTPN14, CSGALNACT2, TIGD7, RNASE2, ADGRB1, RIOX2, TIMELESS, APRT, PRKCQ, MAP2K5, LRRC27, HIRIP3, FBXO11, VANGL1, MYNN, ABHD14B, ING4, SAPCD2, PLCZ1, CDKL2, CGGBP1, NGDN, ATP2C1, IL18, CYP7B1, HTATIP2, SETD1B, WRN, ABCA6, F13A1, PYROXD1, SCARB2, ITGB3, HDAC7, PABPC1L, CBR1, FLNC, ALPP, EAPP, PCNX1, RPP38, SARAF, MUC1, TRAPPC6A, PPP1R12C, CCDC142, UBE2O, DTD1, MED30, JRK, VEGFA, CACNA2D4, NIPSNAP3A, MAP7, KIF2A, ARFGAP3, MAN2A2, ZNF132, H2AX, RRP1, SVOP, MAGED1, BUB1B, CEP290, BDH2, EIF1AD, PBXIP1, PPP1R26, KEAP1, RIPOR1, SIPA1L3, IL34, DNMT3B, GTF3C3, ZNF407, ATG14, MIS18A, KDM7A, FBXL14, ATXN1L, GP1BA, ATP8A2, PRSS1, DNAJC6, CCDC88B, CSMD3, YJU2, GSTM1, LTV1, LGALS9, STK36, MAGEB1, MMADHC, DPP4, BIRC2, SCN8A, MICAL2, AKR1C3, REEP4, HAUS2, BTRC, MPP1, WDR87, MRPL54, TPTE, NFE2, SLC25A15, STK35, RNF114, AMOT, CARMIL3, SNCA, C6orf136, RGL2, ANK1, CBS, PDZD8, TPD52, AGAP2, TAL1, ANKRD50, SSBP3, PDCD2, AKT1S1, IZUMO1, HEXIM1, HELB, SLC7A1, CA1, KRI1, PDCL2, WWP2, HLA-E, FAM3C, BCL2L1, FADS2, REXO2, RBMX, ZNF593, NFIC, SPTBN5, GYPC, GEMIN5, KCNB1, USP22, EPDR1, NUDT4, BNIP1, EHD2, RNF130, SH3GLB2, DHX40, MORF4L2, GEMIN4, TRIM16, MORN1, ATP2A3, TGFBI, ATP13A4, ERAP2, FBXO38, KLB, POLR3D, ASAP3, DECR2, IFT74, CLASRP, TAP2, NOL7, MRM1, HACL1, GATA1, CKS2, PCLAF, PCYT1B, RPS10, COL23A1, SELL, MGST1, CUEDC2, GTF2A2, PON2, NUP210, BCR, SPTLC2, MCM10, LY75, RRBP1, PLEK, COL27A1, LARP1B, FANCB, CDK6, EPPK1, PIWIL3, MYPOP, ABL2, DSG2, WDR4, TYMS, EHBP1, DUSP11, PRNP, GGT7, TRAFD1, ADD2, CASP3, SLC9C2, NOA1, PECAM1, NOPCHAP1, H2AJ, FOXRED1, PRC1, PTMS, CARNS1, PSMB9, RNF24, ISYNA1, IFITM2, RIPK2, GABPB2, SLC25A21, STXBP1, KCMF1, CERS2, TF, TOP2A, ZHX3, HBD, MAN1A1, ACD, CFTR, VIRMA, NUCB2, MYO5C, SPPL2B, APLP2, HMGCS1, WDCP, EPX, KCNK5, DBN1, ZFAND1, E2F8, FREM1, HS3ST3B1, DLGAP5, L3MBTL2, PSMB10, SMG7, RUNX1, ESAM, CTIF, MISO1, CIRSR, PPIF, SMIM15, PAK1IP1, PRIM1, ENDOD1, KATNB1, KDELR3, H2AC4, ATP10B, KCTD1, FASTKD2, ENG, HMGN5, ZNHIT2, RAB3D, PRKAR2B, TCEA1, MTFMT, NQO2, TNFRSF18, POLA1, CDK8, ADGRF5, NALCN, BUD23, ADGRL3, UCKL1, TSTD2, MUC12, ZBED5, LIMS1, SLC38A5, EXTL3, GBP2, PARVB, HAGHL, FCER1A, BDH1, LRRC53, SGSM1, SRGN, NTHL1, TP53BP2, RRM2B, ABRAXAS1, HJURP, CHEK1, LGALSL, C9orf78, TFRC, FCRLB, MMP2, HSPBAP1, UAP1, GDF15, NCS1, PHYH, TRIM58, SERPINE2, PRRC2B, SZT2, PPIL3, FAS, IGLL1, PPP2CA, SOS1, MLLT11, ITGA6, SENP1, ARHGEF33, IMPA1, BBX, TRAPPC10, GINS1, SYNRG, SRRM3, IFIT5, KCNV1, TTK, GRAMD4, PIK3R5, TXNDC5, RFXANK, CDCA3, NENF, OSM, CYB5A, TINF2, UNG, PLVAP, RMDN2, NCR1, TONSL, TLK1, PDLIM1, CKAP5, TRMT61A, SORL1, OIT3, LRP2, ADGRG1, TMEM127, CACNA1I, STEAP3, PMS1, ZFPM1, NOAZFP, TEX30, STOM, SLC27A2, APC, HRG, SPRN, TSLIG3A, SLC39A14, HLA-A, ITGA2B, EDN2, SPTA1, WDR35, GTF3C4, ZNF652, PHF10, TAGLN2, TM7SF2, PHF20L1, TGFB1, LTBP1, DDX51, SLFN11, MSRB3, TBC1D31, ISCA1, TXNL4B, REXO4, SLC12A6, MTERF3, KIF7, TAP1, DNPEP, SCAI, CLU, ITGA7, SSR3, CAVIN2, APOL1, MYL4, UROS, YPEL5, CRACD, OAT, HVCN1, TKFC, IFT172, SPATS2, NHS, GATM, TSC22D3, QSOX1, TAPBP, SHANK3, FKBPL, MCAT, PIR, MGAT3, COL6A2, NOM1, H2BC26, DDAH1, MTMR3, MYH10, CMIP, MAPRE2, COL3A1, GNPNAT1, UBE2T, MAST4, H1-4, PPBP, STK24, SLC25A27, GDPD1, GFI1B, CTSW, DIMT1, SNRPB, SIRT1, FAM234B, ATF7, TPRN, TPM1, FBXO7, VPS8, YBX3, SDF4, UBE2L6, TNFRSF25, NOC4L, ALDH3A1, PARP16, PPP1R14B, HIRA, HLA-C, GP9, NOP53, LUZP4, ITM2A, FREM3, DHRS13, CIT, KALRN, CBR3, CSF2RB, ELAPOR2, CADPS, EIF1AY, CAMSAP3, SEMA4D, RTF2, CAVIN1, APOBEC3B, NLRP13, FAM117A, DSE, HMGB2, FBXO44, MYO7B, PPFIBP2, UROD, SSR2, FCGBP, WDR47, CD9, CD244, DNAJB6, TREX2, ARHGAP11A, CLTCL1, CLSPN, KRT72, PHLPP1, GPT2, MTNAP1, SLC1A3, COQ8B, CNN3, MED20, DAAM1, PPP2R1B, POU2F1, EIF1, NSL1, LCP2, MEF2C, SMYD5, ICAM2, HSPBP1, TPCN1, PLS1, CCNT1, YIF1B, PGM1, LGALS3BP, TTC38, TTI2, ABCC10, FAT3, CHGB, KIFC3, LY6G6F, RRN3, FNDC7, ZFYVE9, PPAN, COMT, PKD1, RAD18, CR1, ZNHIT1, RAVER2, SMIM12, CASP8AP2, KPNA2, ANGPT1, TBXAS1, SLC40A1, PTRH1, CCDC9, C2orf42, CDCA8, ESS2, RIMBP3, ZNF830, DCAF13, NDFIP1, PILRB, NUDT15, ASRGL1, NDUFC1, HES7, PARP1, RFX1, HBB, NEDD4L, SDHAF3, MFGE8, EGFL6, CMAS, CDC45, DCAF5, HPSE, SULT1A3, UBE2R2, CKB, CHST12, SLC12A2, TMA16, BRSK2, FHL1, CBLL1, MTURN, PRDX2, B2M, MINPP1, ABCC5, UBQLN3, STX11, PEX2, DAG1, PNKD, OCIAD2, DCLRE1C, DST, AKR1E2, KDM2B, BTBD18, ORC2, ASAP2, ERICH1, PDK1, IFT122, SMIM24, CIZ1, FHL2, NT5C3A, ARHGEF5, C19orf47, L2HGDH, CCDC86, SNAPC4, AKAP12, GCLM, PHF14, NGLY1, ARL2, UQCC1, PYCR3, NPR3, RARS2, CASP2, ABCB6, GALNT10, THBS1, POLR2K, DLG5, SKA1, COQ8A, MAP3K5, TFAP4, ABLIM1, SPRYD4, SLFN13, PLS3, IDH3G, NAPSA, PLXDC2, MMRN1, HLTF, UNC119B, NFATC2IP, RPRD1A, CLIC2, HDC, TLN1, EDEM2, LRBA, MGLL, GOLPH3L, FOCAD, ZNF319, TM7SF3, PSMB8, NDFIP2, PLCB3, VCL, MED4, RAB6B, CSRP1, SCCPDH, HEMGN, AKT1, KIF21A, MRI1, LUM, MYB, ULK3, SPINT2, TAPT1, SFXN2, HLA-DRB3, SLC39A7, ARHGAP22, RBM19, MACO1, PITPNC1, FN3K, DAB2IP
Column: NIHMS866513-supplement-supp_table3.xls-Upregulated_F0vsA0-Symbol

Paper: PMC5771482 (part 8 of 9)
